Paper: PMC6704271
Source: Rummagene, which extracts columns of genes from supplementary tables. Genes are given as human symbols even where the study used another organism, and not in the table's order.

Column: JOA-235-555.nxml--Primary_antibody
Caption: was carried out on paraffin sections according to previously described protocols (Harkin et al. 20**1**)  Primary antibodies used in this studyASCL1DLX2PAX6KI67TBR1TBR2GAD67NKX2.1LHX6OLIG2COUP‐TFIISOX2
Genes (9): ASCL1, DLX2, EOMES, LHX6, NKX2-1, OLIG2, PAX6, SOX2, TBR1
